Source: Rummagene, which extracts columns of genes from supplementary tables. Genes are given as human symbols even where the study used another organism, and not in the table's order.

Genes (16): TAT, PCYT1A, FLVCR2, QPCT, GAA, GLYAT, SERPINA1, GLS, ITGA2B, TBX1, GGT1, AGT, ATM, TSHZ1, GCA, SFXN1
Column: pnas.1721683115.sd02.xlsx-D263A_H1038A_F35_Mutations-Unnamed_11

Paper: PMC6187118
